Paper: PMC3733875
Source: Rummagene, which extracts columns of genes from supplementary tables. Genes are given as human symbols even where the study used another organism, and not in the table's order.

Column: dddt-7-669.pdf-1-Antigens; dddt-7-669.nxml--Antigens
Caption: XCL1: P = 0.000 and 0.000, respectively; CXCL9: P = 0.005 and 0.028, respectively (**Table 3**)  The relative mRNA expression kinetics of different chemokines on day 1 and day 3M+PCCL53DCXCL23DfCXCL8CXCL9CXCL10XCL1
Genes (6): CD209, CD68, CD163, MRC1, CD80, CD86

Column: dddt-7-669.nxml--CKs
Genes (6): CCL5, CXCL10, CXCL9, CXCL8, XCL1, CXCL2
